Source: Rummagene, which extracts columns of genes from supplementary tables. Genes are given as human symbols even where the study used another organism, and not in the table's order.

Genes (12): CCT3, CKAP4, CTSH, DSG2, ETV5, GPRC5A, KRT8, LDHA, MARCKSL1, PKP3, SERPINH1, TSPAN6
Column: jtd-17-04-2473-supplementary.pdf-0-Supplementary

Paper: PMC12090110
